Gene lists read by software from the paper's tables and supplementary files (Rummagene). Names were converted to human gene symbols, whatever the organism studied; row order is not kept.

Genes (6): ACTBL2, ACTC1, ACTN1, ACTN4, POTEF, TWF2
Column: PHY2-13-e70302.nxml-TABLE_4-Gene

Genes (5): ACTBL2, ACTC1, ACTN4, ATXN2, POTEF
Column: PHY2-13-e70302.nxml-TABLE_5-Gene

Genes (12): ATP5IF1, COX4I1, COX5A, COX8A, CYCS, DLST, FABP5, MDH2, NDUFAB1, TOMM22, UQCRB, VDAC2
Column: PHY2-13-e70302.nxml-TABLE_7-Gene

Genes (17): ACTA1, ACTB, CUL4A, DYNC1H1, MYH3, OTUB1, PHB2, PRKACA, PSMD12, PSMD3, RGS10, RYR1, SLC25A11, SLC25A12, TNNT3, TPM2, TPM3
Column: PHY2-13-e70302.nxml-TABLE_8-Gene

Genes (35): APOO, ARHGDIB, ATP5F1E, ATP5IF1, ATP5PD, ATP5PF, COQ9, COX4I1, COX5A, COX5B, COX8A, CYCS, DBI, DENR, DLST, FABP5, FAM162A, GATD3, GSTP1, HADH, HINT1, HMGB1, LRPPRC, MBP, MDH2, NAP1L4, NDUFAB1, NDUFB3, NEDD8, PEBP1, PHPT1, PPIF, SOD1, UQCC6, UQCRB
Column: PHY2-13-e70302.nxml-TABLE_9-Gene

Genes (148): ABCE1, ACAD8, ACSL3, ACSS3, ACTB, ACTBL2, ACTC1, ACTN4, ADRM1, AIMP1, ANK1, ATAD3A, ATP6V1E1, ATXN2, BLVRA, C8A, CAMK2A, CAMK2B, CAMK2D, CAMK2G, CAPN1, CAPN2, CAPZA2, CARD19, CCAR2, CCDC51, CDC37L1, CLIC4, CUL4A, DARS1, DCPS, DMPK, DNAJB4, DNM1L, DNPEP, DPP3, ECHDC1, EEF1A1, EHD1, EHD4, ENO3, EPB42, EPHX1, ERLIN2, FDPS, FECH, FHOD1, FSD2, GNA12, GPS1, HACL2, HDHD5, HK1, HK2, HNRNPU, HSPA8, IGF2R, KLC1, LDHD, LRPPRC, LRRC47, LSS, MAP2K2, MAP2K3, MCU, MFN2, MICU1, MRPL15, MRPS14, MRPS18B, MRPS31, MTIF2, MYBPC1, MYBPC2, MYBPH, MYH1, MYH3, NAA10, NAXE, NCEH1, NDUFA1, NDUFA9, NDUFAF4, NDUFB4, NEXN, NPEPPS, NT5C1A, OTUB1, PAFAH1B3, PANK4, PECAM1, PGAM5, PGLS, PGM5, PLAA, PMPCB, POTEF, POTEI, PPP1R14C, PPP2R5A, PRKACA, PRKG1, PSMC1, PSMC3, PSMC5, PSMD12, PSMD13, PSMD3, RACK1, RBP4, RHOT2, RNH1, RPL14, RPL15, RPL22, RPN1, RPN2, RPRD1B, RYR1, SEC22B, SELENOF, SESN1, SETD3, SH3GL1, SHMT1, SLC25A11, SLC25A12, SLC25A24, SLC27A1, SPTB, SPTBN1, TBC1D17, TIMM50, TKFC, TMT1A, TRAP1, TWF2, UBE2B, UBE2D3, UGGT1, UNC45B, USO1, USP9X, VTN, WASHC2A, WDR1, XPO1, XRCC5
Column: PHY2-13-e70302.nxml-TABLE_11-Gene

Genes (13): ACTBL2, ACTC1, ACTN1, ACTN4, EPB42, FHL1, HK2, HMGB1, NDUFAF3, NDUFB4, POTEF, TIMM50, TWF2
Column: PHY2-13-e70302-s006.xlsx-DPRs_t0_vs_t11-Gene_name

Genes (11): ACTBL2, ACTC1, ACTN1, ACTN4, EPB42, HK2, NDUFAF3, NDUFB4, POTEF, TIMM50, TWF2
Column: PHY2-13-e70302-s006.xlsx-Metascape_Annotation_upRPs-MyList

Genes (10): ACTBL2, ACTC1, ACTN4, ATXN2, HK2, MARCKS, NT5C1A, PECAM1, POTEF, RRBP1
Column: PHY2-13-e70302-s001.xlsx-DPRs_t9_vs_t11-Gene_Name; PHY2-13-e70302-s001.xlsx-Metascape_Annotation_upRPs-MyList

Genes (13): ATP5IF1, COX4I1, COX5A, COX8A, CYCS, DLST, FABP5, MBP, MDH2, NDUFAB1, TOMM22, UQCRB, VDAC2
Column: PHY2-13-e70302-s005.xlsx-Metascape_Annotation_upRPs-MyList

Genes (12): ACSS3, BLVRA, CAMK2D, CARNS1, DHRS7C, FHIP1A, KLHL40, MAP2K2, NDUFAF4, OBSCN, PHKA1, SESN1
Column: PHY2-13-e70302-s005.xlsx-Metascape_Annotation_downRPs-MyList

Genes (7): ADIPOQ, ATP5F1E, FABP3, FABP5, FABP7, HMGB1, S100A11
Column: PHY2-13-e70302-s007.xlsx-Metascape_Annotation_upRPs-MyList

Genes (21): ACTA1, ACTB, CUL4A, DYNC1H1, GSTT1, HK2, MYH3, OTUB1, PANK4, PHB2, PRKACA, PSMD12, PSMD3, RGS10, RYR1, SLC25A11, SLC25A12, TMT1A, TNNT3, TPM2, TPM3
Column: PHY2-13-e70302-s007.xlsx-Metascape_Annotation_downRPs-MyList

Genes (42): APOO, ARHGDIB, ATP5F1E, ATP5IF1, ATP5PD, ATP5PF, C2orf81, COQ9, COX4I1, COX5A, COX5B, COX8A, CYCS, DBI, DENR, DLST, FABP5, FAM162A, FHL1, GATD3, GGCT, GSTP1, HADH, HINT1, HMGB1, LRPPRC, MBP, MDH2, NAP1L4, NDUFAB1, NDUFB3, NEDD8, NME1-NME2, NUCKS1, PEBP1, PHPT1, PPIF, SDHAF4, SOD1, UQCC6, UQCRB, WWC3
Column: PHY2-13-e70302-s002.xlsx-Metascape_Annotation_upRPs-MyList

Genes (171): ABCE1, ACAD8, ACSL3, ACSS3, ACTB, ACTBL2, ACTC1, ACTN4, ADRM1, AIMP1, ALPK3, ANK1, APIP, ATAD3A, ATP6V1E1, ATXN2, BLVRA, C4BPA, C7, C8A, CAMK2A, CAMK2B, CAMK2D, CAMK2G, CAPN1, CAPN2, CAPZA2, CARD19, CCAR2, CCDC51, CDC37L1, CLIC4, CUL4A, DARS1, DCPS, DDAH2, DHRS7C, DMPK, DNAJB4, DNM1L, DNPEP, DPP3, ECHDC1, EEF1A1, EHD1, EHD4, ENO3, EPB42, EPHX1, ERLIN2, FDPS, FECH, FHIP1A, FHOD1, FN3K, FSD2, GNA12, GPS1, GSTT2B, H2BC21, HACL2, HDDC2, HDHD5, HK1, HK2, HNRNPU, HSPA8, IGF2R, INPP1, IRGQ, ITIH1, KLC1, KLHL40, LANCL2, LCMT1, LDHD, LRPPRC, LRRC47, LSS, MAP2K2, MAP2K3, MCU, MFN2, MICU1, MRPL15, MRPS14, MRPS18B, MRPS31, MTIF2, MYBPC1, MYBPC2, MYBPH, MYH1, MYH3, NAA10, NAXE, NCEH1, NDUFA1, NDUFA9, NDUFAF4, NDUFB4, NEXN, NPEPPS, NT5C1A, OGN, OPLAH, OTUB1, PAFAH1B3, PANK4, PECAM1, PGAM5, PGLS, PGM5, PLAA, PMPCB, POTEF, POTEI, PPP1R14C, PPP2R5A, PRKACA, PRKG1, PSMC1, PSMC3, PSMC5, PSMD12, PSMD13, PSMD3, RACK1, RBP4, RGL2, RHOT2, RNH1, RPL14, RPL15, RPL22, RPN1, RPN2, RPRD1B, RYR1, SEC22B, SELENOF, SESN1, SETD3, SH3GL1, SHMT1, SLC25A11, SLC25A12, SLC25A24, SLC27A1, SPTB, SPTBN1, TACC2, TBC1D17, TIMM50, TKFC, TMEM120A, TMEM205, TMT1A, TRAP1, TWF2, UBE2B, UBE2D3, UGGT1, UNC45B, USO1, USP9X, VTN, WASHC2A, WDR1, XPO1, XRCC5
Column: PHY2-13-e70302-s002.xlsx-Matascape_Annotation_downRPs-MyList

Paper: PMC12015642
